Source: Rummagene, which extracts columns of genes from supplementary tables. Genes are given as human symbols even where the study used another organism, and not in the table's order.

Genes (22): ITGAE, CXCR5, CXCR3, CD44, CD4, CD19, C5AR1, BST2, CCR6, CD28, CD69, PTPRC, CTLA4, SELL, CD80, CX3CR1, CCR4, CSF1R, CD14, IL7R, IL3RA, KIT
Column: mmc1.docx-0-Marker
Caption: Multimedia component 1

Genes (23): ITGAE, FOXP3, CD69, KIT, CD86, MRC1, CD44, CD80, CCR6, CX3CR1, IL7R, CD19, IL3RA, CXCR3, CD28, PTPRC, CD4, CXCR5, CCR4, CD14, SELL, C5AR1, CSF1R
Column: mmc1.docx-1-Marker
Caption: Multimedia component 1

Paper: PMC8961465
